Paper: PMC6113240
Source: Rummagene, which extracts columns of genes from supplementary tables. Genes are given as human symbols even where the study used another organism, and not in the table's order.

Column: 41598_2018_Article_31126.nxml--Unnamed_1
Caption: proteomics identified significant changes in protein abundance between the IDC and normal tissues (Fig. **1**)  List of twenty-seven significantly changed, and trending, ECM proteins between normal breast and IDC-s samples with aligned collagenGene SymbolLAMB2OGNFMODBGNEFEMP2TGFBIACANEFEMP1SPARCEMILIN1LOXL1LTBP2POSTNLTBP1FN1COL12A1TNCTGM2FBLN1VCANVTNTHBS1AGRNFBN2LOXFBLN2THBS2
Genes (27): LTBP1 VTN ACAN AGRN FBN2 BGN OGN LAMB2 THBS1 EFEMP2 COL12A1 SPARC TGFBI TGM2 FBLN1 LOX THBS2 POSTN FMOD EFEMP1 TNC FN1 VCAN LTBP2 LOXL1 EMILIN1 FBLN2

Column: 41598_2018_31126_MOESM2_ESM.xlsx-Quantitative_ECM-Unnamed_1
Caption: Supplemental MS Dataset 1
Genes (75): COL18A1 LGALS3 LAMA4 LUM COL17A1 TNXB COL3A1 VCAN SPTAN1 ECM1 FBN1 LMNA NID1 EFEMP2 DCN LAMC2 CHAD PLEC LAMA2 NID2 OMD LAMB1 BGN ADIPOQ EFEMP1 LAMA1 COL14A1 VTN EMILIN1 LAMB2 LTBP2 COL6A3 ACTB GAPDH PRELP THBS2 COL12A1 FMOD COL4A5 DPT AGRN POSTN FBLN1 TGFBI LOXL1 FBLN2 LAMA5 COL1A2 ANXA2 ANXA4 HSPG2 COL4A2 TGM2 FBN2 VIM MGP THBS1 ASPN LAMC1 LOX LOXL4 DES SPARC ACAN LGALS1 FBLN5 LOXL2 COL6A2 MATN1 LTBP1 COL1A1 COL6A1 COL5A2 OGN COL5A1

Column: 41598_2018_31126_MOESM2_ESM.xlsx-Global-Unnamed_3
Caption: Supplemental MS Dataset 1
Genes (324): SOD2 DYNC1H1 A2M KRT6A BPIFB1 ANXA1 KRT14 CILP2 LMNB1 PLOD2 TAGLN2 FMOD LAMC1 TXNDC5 ENO1 KRT16 COL5A2 TUBB PPP2R1A PLG AGR2 SERPINH1 PGK1 MZB1 IGF1R RTN4 PRDX2 HNRNPM TGM3 RACK1 CTSD VCP NONO MFAP4 TPM4 SERPINA1 ANXA6 COL12A1 ACTA2 HPX ANXA5 LAMA5 MYO1C CD36 TAGLN S100A11 CCT8 RAB1B FTL MX1 PRDX1 PKM KRT2 LYZ COL11A1 C3 RPSA RNH1 CKAP4 AEBP1 LGALS1 KRT7 RTN3 ACADVL EPHX1 SLC2A1 FN1 OGN PRKDC RRAS HSPA9 LRPPRC PDIA3 YWHAZ FBN1 HSPB1 BANF1 EPPK1 FLNB UBA52 KPNB1 POSTN SERPINA3 ANXA2 SDHA GSTM3 HNRNPK ESYT1 CALM1 ACTB ALDH2 ACAN DHX9 CSE1L MCAM APCS S100A7 COL5A3 HSPA5 MYH11 FGG ACSL1 GANAB DMBT1 ACTN4 CPA3 PYGB PHGDH THBS1 TGFBI CALML5 H2AC4 COL6A2 VIM HSP90B1 ACTR3 GMPS PSME2 MYL6 RPLP1 SURF4 CS TPP1 SPTAN1 PGAM1 COL1A1 TUBB3 PDIA6 HLA-B NID1 GSTP1 ITGA7 VAT1 RPL6 FBLN2 RPN2 RPS3 COL4A1 CCT5 CLU COL5A1 HBA1 TNC PRXL2A HSPD1 RPLP2 ARF1 LCP1 COL14A1 HSPA8 KRT17 CYB5R3 TNXB HNRNPC PIGR HSPG2 ATP2A2 LAMP2 ASAH1 KRT9 IQGAP1 HSP90AB1 MATR3 LMNA GPI COL4A2 LGALS7 LAMA4 KRT5 CPNE5 MVP SPTB ANPEP SLC4A1 EHD2 ASPN PXDN VDAC2 MYH9 KRT10 LAMB2 DCN ZG16B HSPA1A LGALS3BP PRDX4 TYMP PLIN1 VCL RAN PPIA FASN KRT84 DHRS2 TINAGL1 KRT1 ACAT1 LDHA ANXA11 PSAP FLNA COL3A1 BGN EMILIN1 LTF APOA1 FGA EEF2 TF GAPDH RPS9 CLTC VTN COPA QSOX1 PLIN4 RPN1 MTCH2 CAVIN1 TGM2 ALDH9A1 H4C1 AOC3 PHB1 CANX ORM1 F13A1 VDAC3 MUC5B PLEC TPI1 FBLN1 SSR4 GOT2 LIPE DPYSL3 ILF2 GOLT1B VARS1 NID2 CNDP2 AHNAK DPT TUBA1A VCAN S100A9 MXRA5 ITIH1 CAV1 CAPNS1 CFB ACTN1 STAT1 MIF TUBB4B LAMB1 DDX39B DSP C9 HM13 TUBB4A RPLP0 AP2B1 PIP COPG1 COL1A2 A1BG HBB COL6A1 PTX3 LMNB2 NHERF1 GDI2 PRELP CES1 PFN1 TPM1 TPR COL18A1 P4HB MOGS MYL9 THBS2 COL15A1 FBLN5 TUFM HP COL6A6 GPD1 ALB ATP5F1A ANXA4 MYL12A KRT19 CALR SPTBN1 ATP5F1B VWF FGB PLIN3 NUP210 MYOF COL2A1 TTR APOE LUM KRT8 H2BC13 BPIFA1 CP EEF1G TLN1 PCBP1 KRT18 MT-CO2 S100A8 MYH10 CAND1 IGLL5 TUBA1B COL6A3 NPM1 MDH2 ARHGAP1

Column: 41598_2018_31126_MOESM2_ESM.xlsx-Multibase_BackData-LAMC2
Caption: Supplemental MS Dataset 1
Genes (77): POSTN TGFBI LGALS3 ASPN ECM1 ACTB LTBP1 LUM LOXL1 TGM2 COL18A1 DCN FBLN1 LAMC1 COL4A5 LMNA THBS2 LAMA1 EFEMP2 COL1A1 COL14A1 COL4A2 LAMA2 OGN COL3A1 ANXA2 CHAD PRELP MATN1 SPARC COL5A1 VTN ADIPOQ VCAN ALB THBS1 FBLN5 BGN NID1 LAMB2 NID2 EMILIN1 MGP FBLN2 ACAN HSPG2 LAMB1 OMD LOXL2 FMOD COL5A2 DPT BCAN COL6A3 COL17A1 LOX AGRN COL1A2 COL6A1 VIM GAPDH PLEC LTBP2 SPTAN1 DES ANXA4 LOXL4 LAMA5 LAMA4 FBN1 COL6A2 TNXB COL12A1 EFEMP1 FN1 FBN2 LGALS1
